Paper: PMC13677499
Source: Rummagene, which extracts columns of genes from supplementary tables. Genes are given as human symbols even where the study used another organism, and not in the table's order.

Column: Table1.docx-0-Analyte
Genes (18): IL6 IL10 IL17A IL15 IL5 IL2 IL6R VEGFA SFXN1 CXCL10 THBS1 IL4 TNF CCL5 IL9 CCL2 PF4 IL13
